Paper: PMC11833370
Source: Rummagene, which extracts columns of genes from supplementary tables. Genes are given as human symbols even where the study used another organism, and not in the table's order.

Column: tcr-14-01-595.nxml-Table_1-Genes
Genes (12): COL7A1 DKK3 IFI27 IFITM1 IFI6 FTO JAK3 FTL GAPDH DDIT4 CPT1C SERPINE1
